Paper: PMC10104878 (part 23 of 99)
Source: Rummagene, which extracts columns of genes from supplementary tables. Genes are given as human symbols even where the study used another organism, and not in the table's order.

Column: 41419_2023_5788_MOESM3_ESM.txt--Unnamed_89
Caption: on five independent GBM expression datasets for all the human TFs [33] (Supplementary Table **S2**)  Supplementary Table S2
Genes (959): LUZP2 BRD8 NKIRAS1 DYRK2 RSBN1L ARF5 SCAF8 HERC4 IRAK1BP1 ACRV1 DNASE1L2 PPP1CA ARHGEF2 ARHGAP31 KNTC1 IL36G MGAT4B MPPED1 CHRM1 CELA3A GATA1 TOMM34 NT5C2 BHMT PTPRCAP TMEM161B DGKZ TAS2R16 SPN RSBN1 DOHH ARAP2 MSLN PIAS3 NHLH1 YAE1 ZNF521 CD40 DELE1 NPBWR1 EVPL NAP1L1 TICRR PTPN13 KIF1A TARS1 ARPC2 CASK PROX1 CEP68 KRT9 CILP2 CLDN15 CLN5 NIBAN1 CXorf38 CD40LG C2CD4B ISG20 MED13 LUZP4 PHF21A ELAVL1 CASKIN2 PKLR OR52A1 TPSG1 SFXN1 CACNA1I SIRPB1 LIN7B AMZ1 LFNG NOTUM DHX9 PAX1 PRDM5 CAMK2A CXCL14 TRIM47 CCL22 STARD5 BLK COIL TNS4 RNF167 AQP10 PPARGC1B CNN3 GLI2 MEF2D TAF4 POLR1E HMGCS1 GRB10 RYBP VPS13D ZNF175 ITGB3BP NCR2 METTL1 LIPE LPAR6 PHF2 NCK1 GADD45GIP1 WDR77 MCM6 REL UNC50 CEACAM21 BMP15 NHEJ1 MGA TAF1A MYOM3 KRTAP4-1 PUF60 NREP ATXN2 PNPLA6 SMR3B TCEAL9 RRP8 RBM12B ZFP30 ZNF202 FCRL2 VENTX EXTL2 TPO SRPK1 FAM171B CBL RABGAP1 CASZ1 BTN1A1 TAOK3 CTSD FAM9B DNAAF11 VPS45 ZSWIM3 ESRP2 CCR1 HLF CEP350 ADAM30 TSEN54 SLC25A24 MCF2L2 ATMIN TMUB1 ONECUT2 LRCH3 BMERB1 FRS2 SLC25A1 SYNPO2 ANKFN1 C1orf52 CD180 TBL1XR1 COL9A1 SAXO6 SMARCD1 MISP PARD3B SPIN1 RUVBL2 CPNE9 KCNIP1 PRKD2 ZNF713 SALL1 DTX3L SPDYE1 IVD MYNN CXCR3 ULK4 TUBE1 CCL8 ANXA11 CRB1 FOXI1 PRKCD SPAST STING1 PPP4R1 OXT NAP1L2 VWA8 ASAP2 MTERF2 ALX3 TMEM207 TMT1A TOMM40 RAB21 ZNF384 DIDO1 PPAN PHF14 DIO1 CDH15 ZNF670 PHF3 MAP9 CALHM6 ACMSD HTR3A LAMC2 HOXA10 ZFP37 PGBD2 ERAP2 PRTFDC1 NEK4 GPATCH4 PSIP1 SLIT3 TAPBPL CST4 MORC4 CAP2 OR9Q1 WNT6 BTBD7 C1QB SH3BP2 CENPV CHRM2 S100A12 MYL2 GEMIN4 P2RX1 CHRM4 MS4A3 LILRB4 ZNF91 CYB5A TSC22D1 ABCB1 STX11 FCHO2 CEACAM3 S1PR1 TRUB1 KCNK15 CLCNKB ZNF492 RNF4 LEFTY1 BCAS2 ZNF335 CENPF GTPBP4 RBM15 SDCBP2 ALDH4A1 EXTL3 SLC2A13 KIR2DS2 RXFP3 OR2S2 ZNF684 KDM4A ACTR3 CC2D1A MROH9 ZNF519 TMPRSS4 DPM1 C1orf116 GRIK2 RGS13 NKIRAS2 PFN1 NKAIN4 ZNF418 TNFAIP8 GALNT2 RIF1 LAMA1 CIMAP3 ACAP1 SUZ12 LIX1 SYT15 NEB CNPY3 ALDOB IGFBP5 RUSF1 KHDRBS1 LIMS2 DCP1A PBX1 KIF25 UBXN2A TEX2 KCNK12 ARHGAP28 SETD2 TEX35 OR2J2 CDK4 FKBP8 SAFB TOPORS KCNK6 SLC44A3 FBXL4 SRRM1 ZNF211 OPA1 LYPLA2 GLG1 BPI HRH2 RDH14 PPP5C PCSK2 USP24 PCNX4 PDCD1 USP6 NR1H3 ZNF273 DEDD KDM6B KLF13 C5orf15 OR8B8 CCL21 USP53 H2AC8 KRTAP2-4 NCOR2 SCRT1 SLC8A1 TUBB ANKRD2 MARCKS HES1 COMMD6 PTPN9 ZNRF4 CIRBP C1QL1 TRIP12 ARHGAP6 ERP29 CEACAM7 DCAF7 COL6A3 BIRC5 SCAMP4 CDSN SF3B2 NOX5 ZNF506 COMP PRODH2 MTPAP CD7 ZNF664 SNAP91 BRD4 CTCF MPL APOBEC3C CACNA2D2 DYNLT1 MED15 ZSCAN16 GABRA2 MYT1 TAFA2 ZSCAN9 ABCD3 CPQ ARSF NUDT10 ZNF566 ZNF573 VPS37D DCX RC3H1 DPH2 GNG8 ZNF875 FGB CEP135 TONSL SUGP2 GALR3 MFAP4 DEPDC1 TRIM38 RND3 RAB8A CMSS1 ZNF358 GHSR TROAP ARMC1 DNAJC7 CRHBP CLEC4C VARS2 ATP5PB ZNF350 TYW5 SEMA6A SLC35D3 YIPF5 ZNF606 SLC75A1 SLC13A3 PDIA5 SLC9A6 ZIK1 RBFA TEX15 PCDHB11 FLRT2 LIPH VPS41 SLC2A4RG ECSIT HTATSF1 ANAPC2 CLNS1A ZBTB11 GNPNAT1 EMILIN3 TNFSF12 CRY1 TEDDM1 UPP1 PTPN6 MORF4L2 MYL9 IFNAR2 KRIT1 ZEB1 FGF4 PLCL2 CTDSPL RHAG PKIA EHHADH HM13 RHNO1 B4GALT4 MLYCD CHRNB2 CSNK2A2 SLC9A3 MDC1 ZSWIM6 PEX11A C11orf42 HYAL1 CCR3 GJA10 LMAN2 BCL6 CBLB SPDEF CCT8L2 C5orf24 MICAL3 DUX1 CFTR FSCN3 BMAL1 FSTL1 SLC33A2 CD14 REM2 KCNJ14 XPNPEP2 PDE1B JADE1 RAD21 RBM14 LAMTOR3 NRIP1 IKZF3 PHF1 LHFPL6 ZNF385A IFIT5 ANO8 PDE5A TLR7 C2orf69 ID4 IL13RA1 SOX18 TRA2A SMIM11 PEF1 MYOF NUP210 ZFPM1 STEAP1 DDX5 PTPRZ1 ACTL7B FURIN COPB1 CYP4A11 SCARF1 ZNF132 GBP2 CNR1 PDE9A NSG2 SYN1 ZNF483 EMCN MEOX1 COL11A2 TIGD6 NME6 KBTBD7 WSCD1 ARHGEF26 NVL MAFA LAMA4 RAB4B C1QTNF3 CRYAA RBBP4 ASCL2 COX6C PPP3CC ZNF561 RBM42 CAPRIN1 DLGAP2 PYY COX6B2 HNRNPH1 ADAMTS12 DEFB1 NKTR GRTP1 CEP170 ZNF446 RCAN2 NRAP TMEM97 CDX2 EIF4EBP2 MCUB USP47 ESR1 BRDT PCDHB10 ODR4 KIR3DL3 LRRC49 SP4 MAP2 TADA2B FKBP5 SPINK5 TFF3 PCDH9 UBE2O ADISSP CYP2E1 PIP5K1C FOXS1 B3GALT2 FMO5 LSM14A ZNF471 OR10H1 SYNGAP1 FERMT1 CST8 SHD ZNF445 PSG3 SP100 FBXO11 PGLYRP1 PPM1G KEL MFHAS1 HOXA5 CORO1C PPFIA4 DUSP18 ADNP2 ZNF345 CFAP410 PDX1 RALGPS2 GAST ARHGDIA OR4D5 CCDC50 MIDN MIMS2 CD80 CHAF1B PCBP2 ZNF302 CCDC146 ADAM15 ZNF609 NUCLEOLIN NUDT8 AFF1 RBM7 TMEM161A DAXX SAMD9L BORCS6 GABPA DNASE1 RHOT1 LCN2 RBM26 ITPR1 GAK TSPAN12 PCDHGA7 FBN1 PRXL2C AGAP1 DPF3 GYPB OR2G2 WDR6 SV2C TRIT1 ATF1 OR1C1 NID2 EVX1 SIRT6 MINAR1 TMED5 MRPL13 EPRS1 CDH2 STAMBP ACSF3 ZNF85 TERT PMEL SLC9A8 STAB2 KLK1 PFAS GCKR TUBGCP2 HS1BP3 ZNF24 ARL4C LSG1 LYPD6 SPPL2A ARPC1B ACOT7 DRC4 CHSY1 H1-8 TRRAP LHX1 KCNK3 PTPDC1 EBNA1BP2 ZNF708 PNPLA2 CEP57 ANKRD40CL CLASP2 GRIN2B MAML1 POFUT4 ATRX GLYR1 DSCAM RNF19B AMELY TAF2 CRIP1 ILF3 TESMIN BST2 CHD9 PNMA3 PRAF2 ZNF23 DIP2C ECE1 FABP6 PHLDB1 OR52M1 AMHR2 MSANTD2 RB1CC1 MRPS2 FUT2 BCL9 KLHL32 TRABD KRT23 SACK1E PYGO1 UPF2 ATP13A4 B3GNT7 PATZ1 SENP7 PKP3 KATNBL1 TOPBP1 ZNF497 KCTD3 CEBPE CELA1 NSUN6 MEIS2 DCBLD2 TMEM31 ZNF236 FANCM EFCAB7 EPS8L3 MATN2 SWAP70 SCAMP3 E4F1 FHIP2A ZNF20 ZNF585A LEAP2 ANTXR2 MKKS AADAT TSN KLHDC8A MAU2 SOX13 ZNF599 AQP2 ZNF8 DKKL1 APOBEC3G ANGPTL7 LNPEP WDR1 ASNS JAK1 SMAD9 TP73 ZFP36L2 PI16 HCN3 A2M RTL6 ZNF280D SFR1 PSD3 DRD5 CSMD3 FAM181B LCN15 SLC27A4 SPRED2 RNF39 TSTD2 ZNF230 F11R DROSHA TIGD1 ANXA13 SPRY2 TCERG1 ZNF76 KCNH3 KLK6 PCMTD2 TRAPPC14 FHL3 DNAAF5 SOX11 PARD6G GAREM2 CDO1 PGGHG CNTROB DHRS3 ZNF227 DFFB GSC TMC2 ZNF572 TGOLN2 ECH1 NEK6 WDHD1 CRCP TSGA10IP TCF4 HMGB4 RAB2A SIGLEC6 P2RX6 BTNL3 DHRS12 SMC4 CD79B FAM13A FANCA TIMM44 GH2 PHF21B HEYL SLC68A1 FGF18 ZNF441 FUT3 MEX3B NAE1 CBARP E2F6 CCNT1 WDFY3 AFDN ARF4 PKN2 POU2F1 HSP90B1 DDIT4 FOXA2 RHOBTB3 BGLAP SRA1 ZBTB18 CALML4 ZNF624 PARP4 BASP1 PDS5B CCNB1 PRIMPOL ATAD2B HEATR5B TRIM40 PDZK1IP1 KLF4 KHNYN BCL2L10 KAT2A MYOD1 ZNF197 RBM28 FPR3 MARS2 TRMT13 CDK7 GLDN ATAT1 KIF3A ATP9A ST6GAL1 MTIF2 UEVLD B4GALNT1 H1-5 PGC ADAM18 METAP2 EPPK1 EPN1 ZSCAN32 FUBP3 NECTIN1 SMC6 PHOX2A ZBTB17 GTSF1L MINK1 SOX12 PPM1H NUP37 CUEDC1 ENPEP ZNHIT3 CYP2A6 TACC1 UBE2I GATD1 ZSCAN2 BARX1 SMTN GPX5 E2F4 RBM19 DAB1 KIF12 PDPK1 RPL3 DOCK6 SH3BP1 CNGB1 SORBS3 NXNL1 PROSER1 PBX2 NABP2 TRAP1 SCML4 ANKRD24 DEK TBC1D17 BHLHA15 ECE2 LARP4 PRMT5 HOXD9 PDE6G PLIN5 ZIC2 RAB42 ZNF577 ZNF514 RCOR1 NUP133 ZNF488 SUMO1 ARHGEF15 KCNG1 AGPAT1 MTMR3 GPC5 FOS SLC24A5 DNAH1 RALGAPA1 EPC1 ZBTB7B CD300LB DNASE1L3 TTC33 CD320 ZNHIT6

Column: 41419_2023_5788_MOESM3_ESM.txt--Unnamed_90
Caption: on five independent GBM expression datasets for all the human TFs [33] (Supplementary Table **S2**)  Supplementary Table S2
Genes (940): WDR37 LSM14A RHEBL1 MYOG GBF1 RPS24 ZNF45 ZNF211 POLR1B LARGE1 CACHD1 CREB1 MIS18A CHRNA4 DAPK3 LUC7L2 TRIM23 ANK1 SVBP ZNF607 NDC1 TOP3B KLK3 RNPC3 DRD2 HCLS1 TNFAIP6 NTRK3 JUN BTBD16 CLASP1 ARFRP1 CHERP ZNF304 ATP1B3 SLCO1B1 ZNF630 ZNF618 POU6F1 TSPAN15 KLK1 ARB2A HLF UBA3 GJC2 CNR1 NUP160 CLDN16 LRRC37A2 SLC25A36 CIC C16orf82 UGGT1 MOB1B ZDHHC17 CTF1 UTF1 PALLD SLF1 HERC1 ZDHHC21 DCAF16 BRF1 MAP4K3 DUX1 PMS2 ELN ISOC2 ZNF671 ANKRD40CL TNFRSF18 MTFR2 UBE3A BBX AMELY IFNA17 PM20D2 PTK6 XRCC1 APOC2 RPAIN NPFF SPIN3 PGM2 ZNF354A USPL1 MOSPD2 EWSR1 C4BPB DET1 PRPF31 CASP7 KRTAP8-1 ZNF625 IL21 KCNJ9 TEDC2 KLK4 ELF3 ANAPC4 ZFPL1 LMNB1 PSPC1 SSX5 KATNIP EIF2B4 ARFIP2 KLF14 PTPRE MASP2 COA7 GARIN3 SPIN4 SWAP70 RELA PKM ISG20 EBI3 GATA3 TCF12 GALK1 SLC75A1 HOXB9 ARMC12 PGBD2 PRKDC F2 EP300 MS4A4A ZNF596 HOXA7 PTAR1 MAPK14 ADAM20 TUBGCP3 PGBD3 CHRM4 ASB5 C19orf18 ZSCAN26 TNFRSF11A BMPR1B PRDM7 DYRK1B DLG5 ASCL1 KCNK12 BHLHE40 ZNF680 IGBP1 PATZ1 TP53TG5 SETD2 BLK ZFR DDX20 KMT2A RIC8A ALMS1 DNTT TTC32 TTC21A GATA2 LHX5 CHEK2 SLC22A12 TAAR2 POU3F3 SYT15 PVR ZNF566 CUX2 IGF1R MEOX2 TCIM KHDRBS1 ZNF280D ZNF783 GGT1 ZNF3 SETD1A S100A11 DKK4 TCHP AHDC1 R3HCC1L NGRN CXCR5 SLC25A42 GALM RFNG DUT GYG2 LRFN3 CEACAM3 OR2H1 ZNF638 ANXA6 CD79A EFCAB5 TXNRD2 MEIS2 HINFP ZNF253 MB ZNF529 PRMT3 PTPN11 COMP LIN9 SLC25A13 RAPGEF6 TCEA1 LEFTY2 HPF1 SLC25A10 DDX42 LHCGR RAF1 MIPOL1 HPD RBBP4 RCBTB2 MAT2A CARMIL3 CYP4F12 EVC LHFPL2 PROSER1 FAT3 SPINT2 SH3YL1 MED28 COX6B2 TNF SFXN4 FARSA ZNF280C KDM4B PIWIL2 PPP1R7 BARHL2 WDFY3 MRPL11 CNNM3 SMAD9 HDAC6 HEATR1 ZNF100 COA4 MYH10 WDR36 ANKRD46 IFNGR2 VRTN VWA3B TOM1L1 TNRC6B ATP5MG ZNF189 BYSL NR6A1 AKAP10 GPT PRRX2 EIF2AK2 C2CD2 ZNF594 HBP1 SLC25A45 KRAS CDKN2D MTO1 KAT2B SLC19A1 MKI67 NUTM1 NR2C1 CBL VAX2 ADM2 TNKS MYOF CDV3 CACNB1 PSMB7 C14orf119 NCOA3 WDR82 SYT1 POLR2F SPPL2B FSTL1 AGBL2 NPR1 CXCR3 DLK2 GIT2 ZNF84 OR10J1 DDX10 MAST1 OPRM1 DNAJC18 PDIA4 FOXI1 KAT7 GPR132 TAF12 ZCWPW1 TAX1BP3 MED13L ARID4A CDH9 SULT2A1 SMCHD1 AFM PDE2A HELZ2 KCNS3 PACC1 DDX31 CCHCR1 POGK PCDHGC3 SH3RF1 CHI3L1 AGO3 CLSTN1 PRKX FCSK TGM2 NCOA6 CASC3 PSD4 PEBP4 ZMYND10 ZNF300 CAMKV SLC35A4 ANKRD37 VAC14 PRM3 ATP9A TTI1 CLCA2 TNIP2 CFAP210 HAO2 TMEM131L TBX6 NMT2 PDK1 MRPL43 EPB41L5 SLC9A6 KLK11 CEP95 TRAM1 FBXO11 CEP250 SHCBP1 TBX20 GOLIM4 FERMT2 CSPG4 KDELR1 MFSD8 TTN C1orf162 CFTR GAPDHS CCT8L2 DOK4 CDCP1 ID3 TMED7 PRDM4 TRMT61A PRLR ERCC6L CRISP1 PAX5 RAB11FIP4 KLHL11 TRIM6 AOX1 KMT5B HTR1B ZNF205 TP53TG3 HARS2 SPAM1 RFX5 DES HDX CSF3 ABCG5 FMO1 VCPIP1 BTNL3 UNKL DSTYK PXDN NUP93 DEPDC1B SUCO DND1 TRIM33 DGKB FAH H2AZ2 EHMT2 GPNMB CHRM5 ADAMTS12 ZNF208 XPO1 GPR160 TSGA13 ZBTB7A MCAT TBL1Y NTF3 FOLR3 SERGEF CLASP2 CHRNB3 SOX4 DIAPH2 CACNB4 PPP2R1A ADSS1 CDH15 UFC1 SLC12A7 DUSP4 NFIA ARSL NCR3 SPDEF FOXJ3 UNC119B DNAJC2 MFF SRI NEK6 NADK TUBB CD200R1 PUM2 STARD7 ZNF414 ZNF239 RHEB TEKTL1 SLC17A2 PARM1 PRSS36 DAZAP1 SSH3 CST7 TMEM270 NOSIP CLIC3 DIO3 GLYAT FGA TENT4A INSL3 XAF1 MED21 ING1 CPNE7 UBXN2A PAIP1 ZNF124 ARHGEF16 HDAC1 ENO3 TENM1 STRBP GRID1 PTPRT AARSD1 PTPN9 POU3F1 URI1 WDR90 ERN2 PHF1 SH3GLB1 FAT2 MCM7 CBX8 CDK6 KIF20A EVPL CD209 CNTN4 CNOT6 ELP5 MED29 MTRF1L PDXP POLQ ZNF416 ELF2 RABL3 ZNF263 RFTN2 PLEKHG6 GGN NFKBIZ PPP1R12C PARD3B KIF21B CLCN6 TRIM9 JMJD1C YEATS4 SOX3 SLC38A2 SLC13A2 BST2 ZKSCAN7 MORN4 NPAS2 FOXE1 PDE7B PIAS4 TUB F2RL1 TTC9B MGRN1 C4orf46 ZNF326 CHRNB2 ZNF668 APOA5 ZNF554 MKLN1 NRP1 INSL4 LAMB1 SHCBP1L BBIP1 SV2A MISP CHRNA2 YWHAB TACC2 EFEMP2 OGFR MATN4 KIR2DS4 RALGAPA2 ZNF83 TSPO2 PRR15L KCNA6 CCNB2 FLII NSUN7 TRIM56 SLC43A3 WDR1 GNLY BCL6 OSBPL1A FGD5 LETM1 MYH9 ARL4D GSTA4 ERP29 MRM2 IL17RE CHORDC1 MTMR12 ARSF PIEZO1 IGF2BP2 ZNF589 ZBTB49 SLC27A3 SPAG5 NKIRAS2 PNOC GHRHR SPTBN4 PCDH12 EYA3 SNX4 KDM5B MLLT3 CHRND BCAP31 TMEM97 LMO4 HEATR6 GPAT3 ITPR2 AMMECR1L CALCR DOCK7 CHD1 OR1D4 FMO5 ARK2C CAPNS1 FGF21 WDR5B CYBA ZC4H2 TRIM41 PDPK1 H3C2 YME1L1 MAML1 IFT38 STARD10 KRABD4 ACTN2 FHL1 TRIM35 ZCCHC4 GID4 TAS2R10 KCNN1 ZNF223 GML EVI2B DARS2 PIGR ALPP GAL NKAP H2AC11 NUBPL SNAPC4 HNRNPUL2 P2RX2 RAD1 CPQ MTHFD2L HRK ZNF133 SGCG CKB FAM120C ETV7 LAD1 ZNF25 ZNF808 DIPK1C BATF3 HSPA1B EXOC7 ZNF605 RPL7A TAF13 CLN8 ONECUT2 MED26 IFT140 VPS54 IGF2BP3 BBS4 PLEKHF2 ANKRD24 RAB3B ZIC5 STH ANO8 EIF2B1 CEBPE CSTF2T TSLIG3B CFAP410 PRR18 TM4SF5 TLR5 FSCN3 FASTKD1 MST1R UCP3 PARP10 AMN SLC44A1 MPPED2 TRMT2A NDN EPB41 OR8J1 SEMG1 UTRN GSTA3 MOB4 DNMT3B RNF138 A4GNT CALY WDR20 RASL11A PHTF2 ZFP37 CNPY4 CD44 ESR1 OR4K17 PCDHB10 IL15 PDCD2L CAP2 SHLD2 TCN1 CLCN1 FOXC2 NPAT SHPRH GPR15 ADGRA2 MRPL4 TCF4 CEBPD ADNP ATP10A CDC23 BPHL KCNJ1 TBXAS1 ZMYND19 SLC12A2 HOOK3 SUN1 EIF1AX PTER YJU2 LTB4R2 FAM171B BAG6 FAM162A CTSG PPM1E ITGB5 TRIP10 VIPR2 STAB2 LAPTM5 CCDC124 OR1A1 ZNF573 CALCA RPP30 MIS12 BARX2 NDOR1 GAS1 OTOF ALPK2 ZFP36 SYNJ2BP HMGA1 UTS2 DDIAS KISS1 TRIM45 LRP1 CC2D2A SNRPN CDAN1 SCAND3 SLC6A18 GAREM2 ZNF577 RNF5 AP1M2 CYP11B2 RAD54B POFUT4 STK16 BASP1 ATF7IP FGG KMT2E TGFBR3 GALNT13 TIGD6 SNRPD2 CREB5 ERC1 SHB ENPP7 ZNF397 CRIM1 NCAM1 HNRNPH1 ARSJ ZNF567 ZNF548 GSG1 CLDN18 GH2 PLAGL2 F9 ANKRD13B OR2J3 CLIC1 ANXA1 FURIN TCF25 ZNF425 ZNF112 KIF1B RAB3IL1 BLVRA SERPINB1 SMARCA4 GRIN2C ZNF14 MMP11 SAMD10 XPNPEP2 XRCC2 PARP12 ANP32E TBL3 HSF2 ZNF500 BICD1 UNK TAF15 ATAT1 BACE2 TAF1B CRYM GPD1L ZNF540 NKX2-8 BPIFA1 LCE1C CAP1 RCL1 SAFB2 PDSS1 POLR3C EIF4E ZBED8L CLHC1 RNF166 DDAH1 GLI2 CD7 PYDC1 PDHA2 ARVCF CTBS OR4D2 SPON2 CDH7 DOK6 PPP1R12B MME ZNF836 PADI1 PRRX1 RB1CC1 DBR1 NME4 ZNF496 CLPTM1 CHRNE COL13A1 NCAPH EPHB2 BFSP2 CRBN SFPQ ZNF768 GALNT4 ZNF510 ZNF623 ZNF669 NF1 RNF31 MYO19 ZNF114 BCAT2 PLEKHH2 CFAP126 SYNGR4 ABLIM1 OTUD7A KBTBD2 SHROOM3 C1QTNF1 HMX1 GYPE RHOT1 ORC5 CACNA1B TIGD5 SHC1 LRRC18 CEPT1 PADI3 LYPD3 NGB FRS3 HNF4A OR6T1 RASGRP2 C1QA ZNF71 ATG3 TLE2 ADNP2 CDSN NOM1 MINK1 OLFML2B KCNN3 ADHFE1 DPF1 AQP2 BORA SCYL1 AKT1 GCM1 PRDM9 CSF2 MC2R CNOT1 MSMB TSR1 ZNF621 MNMIP1 CLTC OR5I1

Column: 41419_2023_5788_MOESM3_ESM.txt--Unnamed_91
Caption: on five independent GBM expression datasets for all the human TFs [33] (Supplementary Table **S2**)  Supplementary Table S2
Genes (939): HEXB NEXMIF ARL10 MATN4 FXYD2 GALM GLYAT SMAD3 AASDH SIRPG MLH1 CHD2 ZNF764 MTHFD2 NCOR2 AMZ1 OR4X2 RPAP1 SH2D3A OR1D5 AMPD2 LCOR PTTG1 ZNF684 NEFM PPP1R12C VPS16 BLTP1 ZNF232 STK11 ATAD3C PRPF6 HOXA11 POLR3GL BNIP2 WDR35 CYP2A13 REX1BD GTSF1L GPR21 TMEM248 TMEM45B MLXIPL RBM15B JADE3 DRAXIN FOXA1 PBX2 PHLPP1 GAD1 KIF15 CCDC85B ILF3 ZNF250 UBE2I TWF2 CHAF1A SLCO4A1 TSSK6 MRPL42 HDGF CENPM SLC9A6 ZNF660 NKX3-1 RNF135 TMCO4 SYNE1 MLYCD ZFYVE16 MLEC FCN2 VCF2 MAGEB1 PITRM1 SHPRH RXRB FBLIM1 DUSP19 ERRFI1 FSD1 ZNF614 CHRNG PIGG CNOT12 ANKRD60 BPIFB6 DDC INO80B LARGE2 MMP1 CCL11 POLL ANKRD1 DYNC2I1 ARPC4 ZSCAN9 H2BC12 ELK4 GABRG3 CD300LB PCDH17 ZNF675 RAP1GAP GNB1L BOD1 CHMP1B KPNA4 PPARD TAGLN ZNF45 DHX8 SERPINB3 IDUA CCDC14 ARK2N MCM5 HCN3 ZNF320 GLS2 MMP15 PDP2 CCNP CEACAM3 KLRK1 TACC3 FOSL2 ZNF292 BSPRY EVX1 PXK TCF3 KIAA0319L THNSL1 TNFSF18 NCKAP1L BCAT1 ZNF624 TIMELESS IFT25 LANCL1 HDAC7 MPHOSPH6 FEV SPRR1A KLF6 SLC16A10 ZNF382 CHRNE JSRP1 DOK4 DFFB GP9 FASLG C19orf18 PRXL2C NXT1 PCDHB9 RHOF CHTOP QSER1 OR9G1 HEXIM2 CDHR5 PNLIPRP1 ZSCAN31 OSBPL5 EPC2 NSD2 TYRP1 IGFBP2 KLK11 PAN2 CFTR BCL3 SMAD5 ACSL5 GIPR UCN3 DNAJC2 VWA3B ANXA10 ZSCAN16 LRFN4 PROX1 NKIRAS2 COP1 DCLK2 CASR BORCS6 DRD2 PCF11 GNRH2 GSN HSPA5 NAP1L4 SETBP1 L3MBTL1 N4BP2 GRINA COL26A1 NUP43 SNW1 TIMM17B ATP2A1 CHRM4 CLEC16A RFXAP FAM163A H2AP RPL24 MUC3B RNF183 PYGL SHMT2 CAPRIN1 SNRNP70 DENND5A DLX4 TRIM17 CXCR5 EFCAB14 LPL TWNK ZNF287 POPDC1 NLGN4X ARMCX6 GJA9 ZNF211 MC4R HOXB9 FGD1 BAZ1A CLK3 SPDEF MYH3 GNG4 CEP97 NISCH B3GNT6 GCGR SNX16 ENG BACH2 ALMS1 CSTB ENOX2 SEMA6A EGLN2 SNX22 WRAP53 VPS72 RNF138 PNISR CDK4 ANP32B MYO9A CYP2S1 MGA HPCAL4 TOGARAM1 DBN1 LTBP1 AXL ANAPC2 SIKE1 RNF24 SCAMP2 SEC62 DCC MMUT MTF2 AP1S1 CXorf38 PXMP2 PLG VPS37A RPL11 PRSS55 KLK14 ZCCHC14 GPR25 SLC35A4 PRR15 ENTPD8 CDON KLK13 CWC25 USP6 YIPF3 MRPS14 FAM193A USP28 KLF2 NAMPT PLA2G2E ANXA5 ZNF227 NRL KDM5D PTDSS2 CFAP184 AIP OSBPL3 NT5C3B NAP1L1 ZSWIM6 H4C3 TAF1D TCF4 MAZ TUBGCP2 ZNF688 GINS1 CLNS1A RSBN1 DRD4 DPF1 ESR1 CNTFR CLASP2 NKRF RBM4 SOCS5 ADAMTS13 SHROOM3 ZNF20 SMO C1orf105 GJA3 MAL2 SP8 SGCG DSCC1 USP24 NYX TNRC6A NMUR1 ZC3H12C IL17C DPPA5 GPR132 BRPF3 CASKIN2 TCL1A MILR1 BCDIN3D BMPR1B PGC TOP2B LRG1 ZNF10 DYRK2 TAS2R1 FTCD MEIS1 ZNF302 TAF2 PGBD1 ZNF528 ANP32E EGR4 HAUS3 PHACTR4 COX18 PFKL CDIP1 ASB10 CEACAM1 TP53I13 EIF2S2 TACC1 INPP5D RELA IFNL2 ATF6 THAP12 ZMYM5 RHOBTB3 PRB1 IRF1 SHC1 SPAG9 CSH2 FOXO4 NUMA1 ZNF202 MTMR2 ZNF644 JAM2 CASP4 OTULIN AGO3 TMEM9B PTPN7 RICTOR SUZ12 ZNF639 PIAS2 SERPINA6 ADGB HSPBP1 F10 LRRC37B ZNF284 ZNF461 WRN MTDH CHRNA4 GGCX ADARB2 INSM1 EBF1 ZNF500 PWP2 GPR3 STC2 EPRS1 WRAP73 PPFIA3 SIAH1 NAB2 EVI2B GPLD1 TSPO2 RSL24D1 EIF4EBP2 CMBL KLK3 BEND3 NEK1 SNRNP200 SPECC1L RCN2 PFKFB3 IREB2 PGM3 TCF7L2 CADPS PELI3 NIFK C10orf95 CCDC106 RAB5B SERF2 SPIN1 ADRA2B WIZ HAO2 PTK6 VGLL2 CHSY1 PUM1 PSMD11 ZNF420 CDH18 TATDN3 PPP1R11 KLK2 ST14 HCN4 F9 AGT MAFA IHO1 CASC3 TBXA2R BHLHA15 DHX9 FGF3 DIPK1C ZNF430 CMTM7 LRRC14 CAVIN3 VGLL1 DGCR6L GALNT1 CEP290 SOX5 SOX18 FRMPD1 NUBPL ZNF607 SBNO1 RNF11 TCERG1 LECT2 RPL35A PTGER1 PITPNM3 STUM KEAP1 RAPGEF2 DCAF16 CXCL1 TAMALIN HDAC5 NXN KLK10 TCIRG1 ZNF184 TMEM38B SP100 RAB3GAP2 NUCB1 ZNF43 HCLS1 KLHL29 ACTL7A C3orf38 ECSIT COL1A1 ACTL6B PML PARD3B PATZ1 SOAT1 TRIO SMC3 GOLGA3 PPP6R2 MCC BAIAP2L1 ARSL IL22RA1 ALS2CL SMCHD1 MAML1 ATP6V1B2 HIPK4 KLF3 CDC5L EFCC1 SLC25A24 CEP85 NTAN1 LCE3E OLFML2A AK2 NAA50 C16orf89 DROSHA CLIP2 SHANK2 RASA2 MAB21L2 SCAMP4 SHROOM2 USP8 BIRC3 IMMP1L ZKSCAN7 CXCL8 DUSP21 GNAI1 ZMYM1 CSNK1A1 IL24 RBM20 BCAP29 SPON2 BMP10 L1CAM ZNF248 RTL10 OR7C2 POC1A HOXB3 PLEKHG2 SETDB1 STRIP1 ZNF274 DRC2 CDC25B CHRNB3 TEX38 ZNF365 TROAP CFAP263 HELZ MORC3 DCAF7 PIK3C2B UGT2B11 ATN1 MEST ZNF181 ACYP1 RABL6 CROCC MXI1 HMGB1 MRPS23 MMP21 ELSPBP1 OR6V1 ZIC3 KIDINS220 FBN3 FCER2 SETD6 HARS2 RBM6 TLCD1 PODXL2 GJB2 ADORA3 C2CD4C HAS1 RAD9A REV3L LHX1 BMP3 STEAP3 KIF20A PARD3 BLMH SHD FBN2 NADK2 GCM1 TMEM94 SHC2 DZIP1 OSBPL8 SCAF11 IL17B ZNF594 ZNF708 ZNF599 FBXL6 SLC44A1 MCRS1 E2F2 OXSM MED1 ZNF700 PLPP3 HSD3B7 MYOM3 FANCE GOLGA1 USP11 GATA1 MED9 COPA CRYGA SZRD1 PARP6 GPN3 ZNF217 TSPAN15 TMEM131L CPEB3 RBM10 SLC26A6 KLHL42 DPP6 GFRA3 NCAM2 PSME3 TAC3 ZNF711 SERPINA1 ACSL6 HOXD4 ZNF800 FUT6 CACHD1 PVALB HNRNPDL NGLY1 SYNGR4 VN1R1 MINPP1 MED24 INAVA MAP3K8 SLC27A2 TRIM31 TTC21A MTMR9 TAF9 ZNF160 ZEB1 LRRC20 ZFP82 ONECUT2 AKIRIN1 FUT9 ZFP64 DMTF1 PRICKLE4 INKA2 ERF HOXD3 CD79B SREK1 CRKL ANXA2 TMPRSS6 LRRC75A CHIC2 DCTD APOC4 DCAF8 CTCF GPR137 CEBPE DCAF12L1 MRPS27 VARS1 MOGS INF2 PATE1 FRMD1 PRSS22 NEB DUSP6 IK GINM1 AP3M1 BCS1L LRRC49 RAB27A COLGALT2 CGREF1 CYP2E1 SOX1 TPRA1 PARD6G ELAVL1 DCTN1 ZNF275 AZU1 MASP1 ZFP42 CGGBP1 CD300LF MXRA5 PRDM12 MYO10 TUBGCP6 LTO1 CYSLTR1 GBA3 MNT FGF6 PHLPP2 CHCHD3 SLX4IP FCRLA DERL2 TBCB TRIM46 SMIM43 DIPK2B FUBP3 SMIM7 NFIB PGR CRP CCDC77 CCIN GTF2I CPA1 ZNF112 PXDC1 FZD2 CCL13 ZNF189 CLK1 ZDHHC4 LUM PROZ TEDC1 GABARAPL1 APOL5 RUNX1 SUGP2 SRY CCDC24 RBM12 KDM4C CALHM5 COL9A3 RBBP4 BMPR1A LRP6 PFKFB1 ELAVL3 SLC6A11 TLN2 JADE1 PIGR WDR1 RFC1 DDX39A PIGS ATXN2L ALDH16A1 EVC2 ABCA2 MTX3 GNAI3 KIF2C KMT2A PI4K2B DKKL1 CNOT3 FHL1 ZNF92 RASL10A FOXP3 CCDC59 RAD23B CIROZ KRT2 CDC42EP4 ABCC2 CD79A TBKBP1 HAND1 GPR146 MYO1H BTNL2 POFUT1 ZNF426 TYK2 HSF2 PTGFRN DSCAML1 FBXO39 TSSC4 ANKRD35 TMEM37 IL4R BPGM CDH11 RAP2B GHRHR ZNF766 HDGFL3 SPEM2 INTS2 METTL8 SPAST NEUROD1 C2CD4B KDM3B TFAM SURF6 ANGPTL7 UTP15 MRTFA MED26 ZNF609 SNX29 PVR PAX8 MED25 PHF21A CACTIN EXPH5 UBQLNL TCP1 NLN UNC45A GGA3 ZKSCAN5 FOXH1 SALL1 MRPS25 TOM1L1 APOA5 STH BMS1 ZNF467 NUFIP2 TPD52L3 PROSER1 ATAD5 PIP5K1C CSE1L SLC12A7 DAPP1 B3GNT3 ABCC4 DET1 NEK6 HNRNPU DNAJC3 TMEM40 EMSY EMILIN3 CD5 JUNB KCNE4 CHRNA3 RIPPLY2 CDK16 TMEM259 GUSB MLC1 PIK3IP1 VCL ZNF222 PDZRN3 NEUROG1 ABCD3 ZNF341 USP42 CYLC1 ENTREP3 SLC7A6 DNM2 ZNF491 FUNDC2 MED6 BPTF EHD1 TRIM9 GNA15 CARD16 FZD3 GPR174 ARHGEF10L SLC66A3 ANTXR2 FGFR4 TMEM106B TPSG1 KDM2B ADAM28 VMA12 VHL GATAD2A

Column: 41419_2023_5788_MOESM3_ESM.txt--Unnamed_92
Caption: on five independent GBM expression datasets for all the human TFs [33] (Supplementary Table **S2**)  Supplementary Table S2
Genes (937): SALL2 MYO9A ANXA2 ZBED4 RFX7 HSPA6 ARSF CTDSPL2 TCF12 GPX2 NET1 H4C5 PPP1R12B FEM1A RBM26 ZC3H15 TAF1L CCT3 TGFBRAP1 ETNPPL RPS2 CD2AP H1-7 ZNF462 TTLL4 FAT2 RNF213 FTHL17 RBM20 CCDC88B SP3 ARVCF DYNC2I1 NPBWR1 TRIM17 TAF5 SPX ENTREP3 TTI1 ADGRA2 ASB5 GLIPR1 TP53RK NAMPT PHKB TMEM267 DLL1 EPHA1 ZFP14 CCNP PRKACG BHLHE40 PAK3 ESAM LAMC1 RUNDC3B SPIB EPN1 PCGF2 ECE1 TNIP2 YIPF6 CREBBP SERPINA10 GGA3 SUN2 LRCH2 HSD17B1 CRIP2 GPR137 SEC63 NCOR2 PPP4R2 VBP1 IL5RA UBQLN2 ABCG5 PPP6R2 EML4 TSBP1 ANXA13 HELLS ANGEL2 CD40 GPN3 UBASH3A ADAM28 CLIC1 LPAR2 ARMH4 EDA2R TRIM13 JADE1 CTSG ZNF497 FUCA2 CCN6 SMAD5 STUB1 IL10RA FNBP1L NDC1 UBAP2L XRCC2 HSP90AB1 FOXJ2 NTRK3 ASAP1 POLL URGCP ZNF431 CDA CHRM5 CDCA8 DNMT1 ELP1 NRG2 STBD1 RSBN1 NIBAN2 GJA10 MAGEA12 TEX28 ATMIN LMF2 PCDHB7 SARM1 WNT11 RORA SYNGR2 TMPRSS11D ZXDB LTB4R CEP89 CCDC9 NSUN5 CABIN1 THEMIS2 LEFTY1 ACTB RPS4X EIF4G1 TRIM31 NANOGP8 NFAM1 IQGAP1 CAST GRID1 TBC1D21 KCNJ14 ZNF471 TIMM8A APBB2 USF2 PTGES3 SPRED2 CYP4F2 MMP1 SLC19A2 DDB1 NEMF GPR84 MYO5B GADD45G ZNF773 ELF2 SMCR8 RCBTB1 ANKFY1 TMEM150A MXD4 ZKSCAN1 TNNI2 ZNF85 ART5 FHIP2B TRAPPC6B CBX1 ABAT HIVEP2 E2F4 CALHM3 MAL IBA57 KIDINS220 LDOC1 HNF4A ZNF529 MILR1 EXOG ZUP1 RAB31 CPNE7 NOS1 ZNF704 ATXN10 AQP3 SPG7 HOOK1 KDM6B SHD PTK7 CRHR2 ERH CYP27C1 EPPK1 RNF149 ST8SIA1 EFS SDCBP MPHOSPH9 CSRP1 MUC20 LFNG GSTA4 DNAJB6 TNRC6A RAB12 LIMS1 GAR1 RAB6A SYNJ2BP SKP1 ALDH6A1 XAB2 CREB1 TET2 EIF4E LRRC32 MOB3B MMP27 CLDN4 COL28A1 IL37 ST3GAL6 UBR2 RAB32 NSF GPSM3 PRODH2 FAM234B CHSY1 PPP6R3 RTTN KBTBD6 AMHR2 NKD1 CHD7 ZNF17 MYNN SMARCA4 NSG2 CFAP90 NUDT12 HOXB2 BOD1L2 YEATS4 PBX1 WSB1 UPK1A CRY1 MKNK2 MTR ANKRD13B HAUS8 ZNF418 TIAM2 TMC6 ZNF615 GLI2 AMMECR1 KRT23 RAPGEF4 WNT3 C3orf18 CELA2A MYOD1 RBMS1 TWNK CFH FBLN5 NEK4 ARID2 MTO1 WIPF2 HSF2 CEP250 SLC24A5 SLC26A8 CLDN12 PRDM7 STH ESF1 KAT8 SOCS2 TMEM51 CLEC4M RPL14 FUT6 BBS9 FNDC3A PRKAR1B TSPAN10 MC4R SLC29A2 OFD1 TRIM23 CFAP46 AAMDC BNIPL GMDS FAM222A MRPS7 KLK13 FKBP6 YEATS2 ZBTB43 KCNN3 OLFML2B ACIN1 NES CAVIN1 ZNF211 DOCK8 GPX5 DCBLD2 NXT1 TMEM209 ENPEP PLA2G5 RBFA TLCD3A CSTA MAGEB2 EPS15 ALDH3A1 COIL AARS2 FGFBP1 HRH4 CAPRIN1 GATM TASL ZNF180 KISS1 VGLL1 SBF2 CHRNA4 APLNR FAM193A FAAP24 GABRR2 H3C7 SNCB ENTPD2 COPG2 ADNP PRSS8 SMARCA2 C1QL1 ZNF507 NMUR1 PCBP2 CEACAM4 HOXA11 ZNF816 SNX20 CUL3 ZEB2 AASDHPPT SMG1 CEACAM21 SRPK2 EIF4EBP1 BRIP1 OR10C1 RNF6 THAP12 CA13 ZEB1 GALNT2 EPB41L1 ANKLE1 HEXB ZNF575 FCHO2 NFKBIA GPATCH1 CXXC5 RNF10 HOXD10 CABP2 TSEN34 RBP7 PRDX4 GPR21 MGRN1 MTERF3 CCT8 BTBD2 TIAL1 DEGS2 CYP2A6 ZNF124 SH3GLB1 LEPR RBM42 SCYL1 GJD4 ALPK3 SRM CACNG4 RBPJ TTF2 GATA5 UBXN1 TACR2 LAMA3 RBM15B GRAP2 CDKN1A SYT2 PLEKHG3 RLF GATA4 MAST1 SLCO4A1 CLDN14 ZNF546 PHACTR3 LRIT1 ZNF417 UBE2M RNPEPL1 PRR15 ZNF100 MAPK15 ZNF501 ARHGAP31 DHRS12 VIL1 DMRTA2 SPRTN RAC2 CNPY4 EXTL2 EEF1D SERPINB13 MAP3K13 PLA2G6 MAP4K3 WRNIP1 B3GALT4 C14orf132 DUX1 CEBPG HNRNPH3 ARHGAP28 GJC1 POMT1 A4GNT SLC16A7 CPSF1 NRF1 GASK1B EEPD1 CNR2 PRKACA KIF4A GHSR NHSL1 ZNF610 DDA1 MBD2 TOR4A NBR1 TRIP6 MED30 LYPLA2 MED9 MIA3 DRAM2 IMPA2 TBKBP1 IL31RA STOX2 POLD3 PLEKHA7 ZBTB40 TLN2 CDX1 CPN2 NRXN2 SLC25A44 PARM1 INTS13 SMC3 CTCF MAGEE1 CCL20 EARS2 STRAP RFPL3 SUOX AUH POLR1G ZFP37 ZNF568 UGT2B15 BMP10 CPSF6 MED23 FBXO11 CSRP2 BIRC2 SCAF11 PRB3 CASP8 PHOX2A CRTC1 TAS2R4 ZNF571 CLN3 PAX7 NKTR UBE2W PDCD5 E4F1 MPPED2 MUSK RBM28 PODN RAI2 ICE2 CSF2 DERL2 HIP1 COPB2 ZNF160 ZC2HC1A CFAP410 INTS1 PDZRN3 GDF11 CFTR OSBPL1A MBIP SYT9 ZNF708 RFXAP CXCL2 DNAI1 GPT RASSF7 HOXA9 CCDC90B ESRRB WDR1 TMEM102 RUBCN RASA2 COL7A1 VIM ZNF548 ZNF681 MAP2 TBL1XR1 P2RY4 MAP2K7 IRF4 TTBK2 PLEKHO1 EPHA6 GH2 NANOG OR2B2 DCUN1D2 RBP3 USP42 ZNF585A STIP1 VEZF1 ZNF350 ZNF197 SHE YTHDC2 CSNK1G3 REV3L KRT2 C1orf116 INPP5A ABHD4 GDF6 MLLT10 SHC3 SRC TMEM140 MDM4 TSSK2 VPS26B GJC2 PEX2 DRD4 ABCC2 NSMAF MS4A5 KRT85 ANP32A SOCS1 RFC5 GOLGA2 CNOT1 C7orf33 PLEC SLC35A4 CDKN2AIP BST2 TYK2 CHTF18 AMOTL2 BPTF CD22 PALB2 TMF1 ANO3 NCAPD2 NMT1 ZNF638 PREP CDCA4 PIP4K2B TRABD LIN37 NR2C2 NONO GNG5 VMA21 TRIM38 SLC7A8 MSX2 ZNF317 UNK RPL38 ZNF821 CDCP1 CAMKK2 P3H4 CFP PDZK1IP1 MPP3 KRT12 ARF5 KDM4B WDR26 SHPRH SELENON PDZD7 NFKBIE EPHB2 DBT CCNF RBM15 TEAD1 GTF2I HIPK3 ZNF623 ZSCAN9 KCNE1 IL2RB MACROH2A2 TRPM4 AP2B1 NFYA DEAF1 TSACC CEP295 GKN1 NADK2 SREK1IP1 KCNC2 CDK10 RPRD1A CEBPE KARS1 GOSR1 TJP3 CIMIP4 PLPPR5 KLHL11 PLEKHA6 QSER1 TSNARE1 FAIM2 ZNF528 AUTS2 TNPO2 DEFA6 IFI44L YIPF2 RARB AIRIM XRCC5 ANG NOP53 LIN7C APOBEC2 GOLGB1 ZNF333 RALGAPA1 C19orf53 RUNX1 JCHAIN KHDRBS2 PHYHIP CDK6 ALPI PAX1 ZNF627 CYP4V2 ZBED8L ZNF304 RAB3GAP1 RBBP5 CHRNB2 MMP28 FAM114A1 CC2D1B IGF2R LY9 HDAC2 TTC28 RCC2 JARID2 AVPR1B S1PR2 ANKRD11 CDSN THOC3 DCAF7 KIF27 CYGB AIG1 TACR3 TNKS SIRT1 UST ZNRF4 INSL3 NCEH1 ZNF566 DLL3 PRCC FGF16 FETUB FBXO5 FIP1L1 POLR3B CLGN TWF1 MIS18A RSPH6A SPPL2C ZNF668 METTL23 TBCE SMARCA5 KRT18 PTPN21 GAB4 MCTP1 CBARP TM9SF2 ZBTB35 NFKB2 CPT1C FOXO3 IFNGR1 MYH13 HIC1 ATN1 GAPVD1 PTCHD1 MED26 RBP2 BTNL2 ZFP90 KDELR3 ZNF606 AKAP1 CYP51A1 STATH CCDC8 CAPN5 STARD3 CCNT2 ATP2A3 FOSL2 FRMPD1 CKM STX12 CTH ATP6V0B NRP1 TNFAIP1 DCSTAMP USP48 APOA5 PRMT8 NXPE1 KANK1 ITGA5 EFCAB5 DND1 TXNRD2 STMN2 ZNF420 LAD1 ZNF222 CALML5 EXOC3 PRAP1 TPR KANSL2 MAP3K1 ZNF266 BTF3 ZNF768 PITX3 CDH15 SNAPC2 ZNF660 UBFD1 JRK NTSR2 MAP1S PARP10 GFI1 C3orf22 TDP1 FANCC GLRA1 SERPINB7 ARHGEF26 DCPS GTF3C1 ABCD3 CHD3 SNTB2 RCC1 PRMT1 MORC2 OLIG1 SF3A2 AFF4 FAM181A UBE2G1 CLPTM1 PHLDA2 SORBS1 GP2 FEN1 RXRG F13B SLTM PHACTR1 SCRT1 COL11A2 ZDHHC14 NRG1 SOX9 CYP2J2 CBX2 INHBC BRI3 CD37 TNFRSF18 LDHA DPH7 IGSF9 BCL2L14 FUT5 PTH IRF2 BTG3 GATA1 KAT6B KDF1 DUSP8 LRP5 ZNF565 AP1M2 DAPK3 DLK1 DSCAM SEZ6L FCER2 RUNDC3A A4GALT RAB28 MATR3 SETX ZNF527 PFDN1 WDR7 OR51G1 FN3K DCST1 GJB5 NFATC4 ZNF30 TRIB1 CARMIL3 ZBTB20 TMTC3 HINFP ZBED3 PYM1 PAX4 IFNA8 NPAT PCNX4 LHB CYP46A1 C9orf78 ZNF521 ZNF692 SGMS1 SH2D3A COL3A1 CD1A EIF3A TAF1D UHMK1 FRY IGFALS KANSL1 MRPS15
